Paper: PMC12661044 (part 4 of 12)
Gene lists read by software from the paper's tables and supplementary files (Rummagene). Names were converted to human gene symbols, whatever the organism studied; row order is not kept.

Column: 41598_2025_23435_MOESM9_ESM.xlsx-GDSC_PDX_EGFRi_EMC-Gene_Symbol
Genes (872): TNFRSF12A SERPINB6 ACTN1 CD72 ANXA5 SCARB2 BASP1 CD109 AMIGO2 IFIT1 EFNA1 ANXA2 SOCS6 ITM2A SERTAD4 KDF1 P2RX5 SRXN1 SELL BIK LOX ESRP2 BATF DSC2 ADM BTG2 CAMK2N1 RAB17 AKNA MMP10 LPXN MYLK RGS16 CEP15 PTPN12 TRIM47 ZNF22 BAIAP2L1 SPR KRT18 MB IFI27 IRX2 TNNT1 ABLIM1 TGFBR3 PRSS8 LDAF1 RHOV XDH NCF4 RNF128 PLBD1 AKR1C1 NIBAN2 LUM TMPRSS4 PYGL PTPRK MSANTD3 CCDC80 CCN1 DOCK11 EVL PDLIM1 C1R SACS COL4A1 ITGB2 SERPINB1 CTSS FZD6 SACK1H CDC42BPB KRT13 CBR3 CAPG IRF6 TRIP6 TRIB2 FAT1 TNFRSF11B PROSER2 COL18A1 CEMIP2 RNF182 LGALS3 C1S YAP1 TUBB2B DEF6 LRRC1 KDELR3 TMC4 AKAP12 DENND2D IL20RB N4BP2L1 CAV2 MGLL FGFBP1 VIM SAT1 SH2D3C CTTN FNDC3B OCIAD2 TMEM40 MID1 SOWAHC PIK3CG ZEB1 LAMA3 NIBAN3 GTF2IRD1 ZNF462 APP SSH3 ITGAL PRKAG2 TCF4 COL17A1 TRAF3IP3 CCND1 IGLL1 RAB13 CXCL1 BDNF RAC2 BAMBI LRP11 LGALS1 FERMT1 GEM PCDH9 CDH3 CALD1 ACAP1 LY75 JAG2 SPATS2L EPCAM PXDC1 RNASEH2B GRK3 BAG3 NTN4 SERPINE2 RHPN2 ENAH TMEM51 SRGN SORL1 NLRC3 CA2 HTRA1 AK4 CSK WDFY4 HSPA1B PIR RTL8C PIMREG PTPRF ADORA2B CORO2A TPM1 SRPX INHBB CD22 GMFG ZFP82 TPBG CFL2 MICAL1 TGIF1 MYO6 PLAAT4 CHN1 TACSTD2 FZD7 STEAP1 GNG12 HSPA2 DLC1 HTATIP2 MLF1 MARCKS PCBD1 DOCK8 MMP14 AHNAK2 KRT4 PDE7A ADRB2 TP63 RRAGD ANKRD1 DOCK10 FBXO32 KRT7 HLA-DMB C19orf33 KRT6B GPRC5C PRXL2C GJB2 CHI3L2 KLK8 CD44 CXCL2 PLS1 JAG1 PTGES PPARG EVI2B EDN1 CAST HES4 LLGL2 CTNNA1 LAMB1 EPS8L2 FXYD3 ATAD5 DNAJC12 PAM VSNL1 PPIC SFN DUSP6 IGFBP6 FCGRT KRT81 ERP27 DCBLD2 SYTL1 MAP4K1 HSPA1A GNG7 MYO1B TOM1L1 IGLL5 NHSL3 SULF2 PLS3 ARRDC1 TNC MECOM LSR IFI16 PTPRC KRT23 TMEM45A CYFIP2 EGFR EHF RAB25 MND1 DSG3 RASAL3 JUN TLE1 S100A2 TFAP2C LMO2 KRT15 HES6 FAP PLAU SERPINH1 RIPOR2 EML6 UPP1 KCTD1 STX2 PRSS16 HACD1 NR2F2 SAA1 CNN3 ERRFI1 CTBP2 CST3 PKP2 POGLUT3 PNMA8A SEMA3A CKB CASP4 KLK5 ARHGAP4 DLK2 MLPH PKP3 TUBB3 SERINC2 ARMCX2 GNAI1 POPDC3 LYPD3 ABCC3 LAPTM5 SEMA3C DSG2 DHX32 GPX8 TUBB2A FSTL1 CD276 TIFA ARHGAP30 SMARCA1 LAMC1 PLAUR CDC42EP3 VPREB3 SCG2 SGCE PRSS23 ALDH1A3 TBC1D2 SH2D4A CTDSPL TP53I3 SLC43A1 DNAJA4 ITGB5 APBB1IP LYL1 MET CLIC3 STAP2 GYPC PTPN22 CTSV FOXA1 SERPINF1 PRKCH PALLD FOXC1 S100A10 ITGA2 WNT10A TEAD4 PRKCZ SLC67A1 SACK1B GAS6 PTGFRN NAV2 GCNT3 NUPR1 KLF5 S100A16 PLOD2 WWC1 TWIST1 EXT1 MFNG SGK1 CSF2RB AJUBA PVRIG TMEM98 ITGB6 EVA1A TMBIM1 KRT17 AQP3 MBOAT2 SYTL2 ZNF101 UACA S100A6 SPARC IER3 TRIM2 TANC1 HES1 TNFAIP8 MAPK13 FGFR3 IRAG2 FLNC ZNF165 BEX1 RUBCNL LAT2 CRABP2 DCK FHL2 ARHGEF5 LITAF CLDN7 NMU PMEPA1 FYB1 LY6D SIX4 BCAR3 FTH1 PLCG2 SH3YL1 ELF3 SPRY2 CYP24A1 ACSL5 EAF2 RASSF2 PAPSS2 GDF15 AHNAK ALDH1A1 SHROOM3 ANXA1 SH3PXD2B TTC28 BLVRB RNF130 GAS2L3 CD27 HEBP1 GAS1 KRT5 ITGB1 IL1B SNAI2 LGALS3BP KRT14 RAG1 WLS NT5E CTSA LMNA CBFA2T3 ZBTB38 PLEKHA1 MAP7 GATA6 QSOX1 GNPDA1 CD59 ASPH PLPP3 FYN ASPHD1 RCSD1 MMP7 LIMCH1 LACTB2 PPP1R13L PHLDA1 ARHGDIB ASS1 TSPAN5 ENC1 SNX9 SVIL TSPAN4 ANK3 PRRG1 GSTA4 CYFIP1 CYBA CD63 CTHRC1 QPRT DSC3 AHR STAMBPL1 LAMB3 CCN2 KRT80 NQO1 HLA-DMA LATS2 PRKCB ALDH3A2 SDC1 RHOD FUCA2 FAM216A GNAQ COL6A3 GIMAP2 SDC4 SNX7 SCEL FOXE1 OAT LCK CHMP4C PPP1R26 PLEK2 PRAME CTSH CKAP4 GIPC1 ARHGAP23 TES OSBPL1A CELSR1 HPCAL1 TRIM22 CPE FKBP10 CDH2 RASEF CD151 RAB32 PARVA S100A13 SDC2 LCP1 PRR15 GSN NFKBIZ SH2D3A RHBDL2 TMEM131L COCH CD48 ALDH3A1 PLAT TUSC3 RIN2 GPNMB AP1S2 MATN2 SERPINB2 PTGR1 FAM20C VAMP8 IL13RA1 PLCL2 COL4A5 C1orf116 CD83 TSPAN8 IGF2BP2 CADM1 LGMN MIMS2 TWF1 TAF5 NCKAP1 GBP6 LARP6 LAD1 FOXQ1 CDS1 SQOR RAI14 AXL AKR1C2 P2RY2 JUP EPHA2 TSPAN13 RUNX3 IRF8 MARVELD3 LYPD6B NPDC1 ST14 FAM117A S100A7 METRNL PKP1 UCHL1 SPINT2 MAP1B BLVRA IFITM3 DUSP2 CTSZ RAB38 KRTCAP3 TAF4B RRAS RBFOX2 KHDRBS3 LAMB2 ARHGAP29 GRAP TBC1D10C CORO1A GPRC5A APOBEC3G PRXL2A MXRA5 CALB1 MTCL1 PHLDB2 CNTRL MICALL2 FARP1 P3H4 RBM38 PIK3AP1 MUC20 TJP2 CELF2 PTK2 GALNT3 ALDH5A1 GLCCI1 GALNT18 RAB34 CEBPD DAB2 ITGA6 FERMT3 RABGAP1L DTX1 ANO1 TSPO RGS20 ADGRA3 FOSL1 MGAT4B RNASE4 NRROS P2RY10 COL7A1 NQO2 ST6GAL1 MPZL2 CD53 TCEAL3 MEF2C ELF1 LEF1 MISP MITF HCLS1 RIMS3 USP43 EGR1 CAPN2 TCEAL9 CXCL16 TESC DUSP23 OTUD1 TSPAN15 VAV1 SHTN1 YES1 KRT19 RAB31 ADAM9 FN1 POU2AF1 DDX60 GRB10 HVCN1 APOBEC3B AFAP1 NFIB DPYSL3 OVOL2 EMP1 GJB5 COL8A1 LAMC2 ATF5 SRPX2 ARHGEF10 STC2 STARD10 ANXA6 MGST2 NECTIN2 KRT6A MXRA7 FAT2 EMB FOS TGFB1I1 PYCARD HLA-DPB1 SERPINE1 BMP4 FGD6 CFAP251 CD74 GULP1 RHOBTB3 PI3 DMKN DKK1 TM4SF1 CD3D PLK2 CLEC2D TUBB6 ATP8B1 TJP1 C3 GALNT11 MYOF PRKD1 CRY1 ITPRIPL2 IFTAP CBR1 EFEMP1 DUSP1 ZNF100 FAM114A1 PSTPIP2 CHGA IFITM1 DUSP5 OPTN ZNF107 TNFRSF21 PTPN6 LAMA5 SPINT1 ATP1B1 AGRN WWTR1 FBXO27 SOX9 THBS1 ME1 FRMD6 MGST1 CXCR4 LDLRAD4 TFPI MT1E SAMSN1 SPRR1B AGR2 SNX24 ANXA3 CTSL SQSTM1 BHLHE40 TEX19 MYB PTPRM KRT8 ID1 CLDN4 VEGFC DUSP4 BTK EMP2 ICAM2 LY6K KLC3 CAP2 PMP22 CTSB GJB6 CDH1 C1orf198 PATJ PLEKHO1 RFTN1 SUSD3 MDK CDCP1 CLDN1 SELENOW GRHL1 ZCCHC7 CCDC28B HOOK1 TRIM29 RAB20 COL4A2 GPX2 ATP9A GCSAM PNPLA3 SSBP2 DACH1 TINAGL1 AREG TSPAN6 INPP1 TIMP3 CNKSR3 PYGB FNBP1 TGFBI DHRS3 ITGA4 COL1A2 AP1M2 PDGFC CRYBG2 LOXL1 TIMP2 SLC44A3 F3 ADA ST6GALNAC2 SLA ASAP2 ARHGAP45 DDR1 MYO1C TENT5A ANXA4 SEMA4A FOXF2 GOLM1 HMGB1 PLIN2 CRAT GRB7 NRN1 BNC1 DSP FERMT2 NUP210 ZNF92 EPPK1 F11R NECTIN3 FLI1 PAG1 HLA-DPA1 TUBA4A GNA11 TANC2 BCL7A KLF4 EPB41L4A PLPP2 S100A14 PLOD1 SLAIN1 LTBR MYO1G E2F2 MOCOS AVPI1 GBP3 HOXB2 WIPF1 RBM47 THAP10 BACE2 RAB11FIP5 C16orf54 PAWR GRAMD2B INSM1 PLSCR1 RND3 DOCK2 ARMH1 SYK CD9 RFXAP EPS8 P4HA2 SCG5 LAPTM4B LIMA1 CASP1 FCRLA TLCD1 ZNF750

Column: 41598_2025_23435_MOESM9_ESM.xlsx-GDSC_TCGA_MITOSISi_EM_Pac-Gene_Symbol
Genes (968): HLA-DQA1 EGFR CYP24A1 RIN2 ZFP82 NNMT SH3PXD2B UGCG WIPF1 GMFG PLPP2 DKK1 HVCN1 LDHB GPRC5C TAGLN GNG12 MYL9 GRK3 PLAUR AFAP1 TESPA1 TM6SF1 PTK2 GZMB WWTR1 TMBIM1 MYC CDC25A PDP1 LAPTM5 NRN1 DAB2 CENPV RAB25 FSTL1 ITGAL SLFN11 ZNF708 SQOR PTPN12 YAP1 NECTIN2 PLBD1 SPARC FGFBP1 CDH1 ARID3A EZH2 GRAMD2B TWIST1 KCNK1 CCN2 GPC1 BCL9L JUP LYL1 PPARG KRT7 CCDC28B PAM P2RX5 CRYAB SNX7 PTPRM GTSF1 ANK3 KRT19 RARRES1 TRIM47 POLQ SH3BGRL TSPAN6 S100P PDLIM1 MATK PXDC1 SLC25A19 SLC43A1 PLEKHA1 LAT TMSB15A TSPAN4 LIG1 COPZ2 TUBB3 COL16A1 RFXAP CD79B PINK1 TASL TSPAN1 LIMCH1 HMGB1 SACK1H LCP2 CD79A KRT6A HMGN5 GPNMB FES GIMAP2 ARHGAP45 SPR LDAF1 CDKN2C NCKAP1L ANXA2 MEF2C KLF4 PLS3 GCSAM BAHCC1 PVRIG CSK METRN FHL2 ANXA5 C19orf33 NT5E P4HA2 CCND3 S100A16 RPS4Y1 ALDH1A3 SLC17A9 ID1 NFATC3 LST1 CTSS IGFLR1 ASPH PROCR MANBAL MID1 CYB5R2 HLA-DRB5 BACE2 TCL1A RRAGD PDGFC TPST1 RAB39B FJX1 MYO1G FOXL2 LTBP2 EVI2A SERPINB1 LGALS3 EMP2 WWC2 PON2 CSF2RB LPXN KRT13 CAVIN3 QPCT GTF2IRD1 AGRN AVPI1 PLEKHO1 PALLD SRXN1 SH2D4A LMO2 PLAT PDE7A S100A6 TRAF3IP3 ALOX5AP ADAMTS1 TLCD1 PERP IRF8 CRABP2 ZNF462 PRKAG2 SLC38A5 SPATS2L CTSA RGS16 TGFB1I1 COL7A1 GEM KDELR2 TM4SF1 MATN2 PLEK2 MTCL1 TP53I3 GPR65 GATA6 AP1M2 PTGFRN MLF1 APOBEC3G LCP1 CADM1 UPP1 SERTAD4 VASN SNX24 C1R CENPU AHNAK JCHAIN WDFY4 TNFRSF21 THAP10 NPY MGST1 ZNF22 EFNA1 ITGB2 PLCG2 MLLT11 BAG3 GNA11 TMEM51 PAPSS2 NTN4 TSC22D1 ITGA6 PHLDB2 ALDH2 YES1 PLAU MISP PNPLA3 MTARC2 CD59 CYBA PARVA PDIK1L TOP2B TSPAN8 ADIRF LTBR F2RL1 ADAM9 KRT81 BLVRB AXL MOB3A CAP2 CTSV ST8SIA4 ITGA4 MS4A1 CLEC11A CSTA SLC43A3 MYO1C CLDN4 TMEM98 SEPTIN6 AIF1 EDN1 DOCK8 NASP SELENOW BIN2 PXK APLP2 AGR2 GALNT11 EAF2 ELF1 PTPRC MMP14 SIPA1L2 ARHGEF10 PACSIN3 NREP SYK NR2F2 TNFRSF12A PLEC GULP1 EFEMP1 RHEX SERPINB5 SLPI COL1A2 CD9 DPCD CORO7 KRT8 GPRC5A WIPI1 RTL8A HLA-DRA CXCL2 LUM LCN2 TESC SASH3 CCN1 SOX9 ATF5 PTPN6 ALDH3A2 CTSL ITM2A PRKD1 ELF3 FERMT2 SH2D1A IRAG2 STAP2 BTK C4orf46 ANXA3 PRRG1 RBBP4 LIMA1 RAB11FIP5 E2F2 SDC2 VPREB1 E2F8 COL12A1 MT2A RAB34 TBX3 DKK3 IGF2BP2 LAIR1 TNFSF13B TACSTD2 DOCK10 RNASEH2B TUBB2A DPYSL3 RAG1 HIBADH MFNG FAM20C PLOD2 CD151 CARD8 SPRY2 EMP1 FAM117A HCST MYOF DSG2 SLC44A3 RAB38 PRSS23 CMTM4 CYTIP NMU MX1 P3H4 KRT80 ADGRA3 ZNF92 CYFIP2 FZD7 IL2RB TCEAL3 CAVIN1 PYCARD FST HES4 IFITM3 CBR1 TJP1 UACA MSANTD3 CD276 SNX9 VRK1 FLNB EXT1 DSP CACNA2D3 RABGAP1L SIT1 SH3D19 KDELR3 TNF TNC STARD10 IL1A ZNF100 NPDC1 ANXA4 SERPINE2 CFAP251 SQSTM1 MYB HTATIP2 TOM1L1 DYNLT3 AJUBA FLI1 FTH1 EVA1A LURAP1L COCH RNF128 FLRT3 FYN F3 LMNB1 CYSTM1 CTNNA1 CLECL1 CXCL8 C3 SDC1 CTDSPL RASEF CHST11 CNTRL HTRA3 SLC16A4 COXFA4L3 FAM114A1 CALD1 BAIAP2L1 HCLS1 MGLL PIR MDK PTGR1 IFI6 ARHGAP19 COL4A5 SUMF1 GPX8 PHLDA2 RASAL3 COL4A2 ZNF711 INTS6L TANC1 MPZL2 ITGB1 PPP1R26 BEX3 TACC2 LAMP5 FMNL2 RAI14 FRMD6 IGLL1 DNTT PCBD1 DUSP4 IFIT1 TIMP1 CST7 MTUS1 TFAP2C UGT3A2 MB BLM CD109 LY75 BCL2 ARHGEF5 MVP MBOAT2 MYO1E GIMAP7 S100A2 WLS TNFRSF17 EFEMP2 CRAT CD300A DLC1 MYLK PAWR FLT3 PROSER2 ZNF671 PRR15 CELSR1 GALNT3 RASGRP2 ARHGAP4 CCR7 IGFBP2 CXCL1 NFKBIZ ARL4C ITGA3 CEBPD EPS8 FNDC3B SERPINH1 WWC1 CLIC3 SGCE MYO6 ALDH5A1 LAPTM4B AMER2 CD69 PLK2 BCAR3 GFI1 PLCL2 NRROS C16orf54 AKR1C2 PRKCB LCK EMB ZBTB38 RTL8C GNAI1 CKAP4 ARHGAP29 HSPA1A TMEFF2 KLHL6 CYSLTR1 CTSG BATF CAMK2N1 DHRS3 FKBP10 CEP15 DCBLD2 MCM2 MYO1B LARP6 TIFA ARHGAP15 TMEM45A COL4A1 AREG COL5A1 FOS CCND1 S100A10 TSPAN13 DSTN MGAT4B HSPB8 CD38 IL2RG TSKU MNDA LITAF IGFBP3 CHI3L2 NIBAN2 SAT1 CBFA2T3 TRIP6 RBFOX2 EVL LGALS1 STEAP1 BIN1 S100A11 CCL3 KRT15 DIP2C DHX32 ACSL5 TPM2 MMP1 WASL ADORA2B NINJ2 IFT43 THBS1 SPINT2 SLA POU2AF1 COL8A1 ITPRIPL2 ALK RHOBTB3 FBXO32 HSPA2 TNNT1 FOXC1 GNPDA1 ATP9A GAS1 GNG11 EVI2B AHNAK2 IQGAP2 CDC42EP3 CD70 ICAM2 PMEPA1 SFN SCG2 EPB41L4B MPP1 TBC1D2 FAM43A RUNX3 PPP1R13L FOSL1 LAT2 BLVRA GPX2 CTTN OSBPL1A MLPH NAV2 EBF1 ODC1 HSPA1B RRAS LYPD6B METRNL PPIC CELF2 RBMS3 FERMT3 ITGAV IKZF1 JAKMIP2 AKAP12 THSD4 ABCC3 KRT17 FUCA2 CYFIP1 ATP1B1 CDH2 PLPP3 CD48 LY86 TGIF1 HLA-DQB1 NECTIN3 SNAI2 TFPI POPDC3 CCDC80 SEMA3A ESRP1 TPD52L1 GAS6 PAG1 APOBEC3B RNASE6 LY6K MIMS2 CD44 PRSS57 SPN FNBP1 KIFC3 LAYN TMEM131L COL18A1 ACAP1 CLDN7 TFPI2 SUSD3 STK10 HTRA1 SHC1 NFIB BHLHE40 MEIS1 SLAIN1 AHR CPE EPCAM MYO1F CD247 DEF6 GNA15 ST6GAL1 N4BP2L1 GPX7 ARMH1 SDC4 CST3 INPP1 IGFBP6 FAM241B IER3 CDC42BPB CNN3 NQO1 CAPN2 RBM38 SRGN MICAL1 PMP22 GOLM1 TGFBI JUN AMIGO2 CLIP4 IL18 CLEC2B TPBG RBPMS COL17A1 TIMP3 HMX2 SERPINB6 ARHGAP30 XYLT1 GLRX DOCK2 TLE1 GIPC1 GAS2L3 KHDRBS3 TNFRSF11B BEX1 CDC14B PYGL SRPX DNAJC12 CD53 TIMP2 ADRB2 MARCKS LGMN ORC1 PTGES SGK1 LTB BMP4 N4BP2 RGS20 PDGFA IL13RA1 AKNA INHBA RND3 GSN HHEX PIK3CG VAV1 SIX4 ARHGDIB CFL2 ACSS1 LBR TRIM2 DUSP23 HCFC1R1 BEND5 ENAH USP44 TPM1 BLNK RHBDL2 FILIP1L BDNF PLOD1 RCSD1 S1PR5 SERPINE1 BATF3 MS4A3 LMNA NUP210 VEGFC ITGB5 IFI27 MAP1B S1PR4 MT1E DDR1 LSR APP SATB1 PGAP4 S100A13 RAB17 TCEAL1 CSAG1 PTPRK PRXL2C MICALL2 MPDZ ARHGEF6 TCEAL4 GSDME SAMSN1 AEBP1 SVIL ATP8B1 ADGRL2 PLXNB2 GDF15 TMEM170B RAG2 RAB33A TWF1 RNASE4 ANXA10 HEBP1 SERINC2 MUC20 SCEL CD55 ATP8B4 SEC11C CTSB LOXL1 RAB32 LAMB2 MET CDH3 PTPN7 PKP3 CLDN1 ME1 GPR87 NCKAP1 NCF4 MAP4K1 SHROOM3 SSBP2 CD83 ADM AKR1C1 RAB13 BAMBI CRIM1 KRT5 RFTN1 LAMC2 ESRP2 TSPO CA12 TBC1D10C TGM2 RAB31 CD52 INHBB GBP3 PHLDA1 GYPC STAT5A FZD6 TAF5 DCK TSPAN15 CAST STC2 ACTN1 RAC2 LAMA3 DUSP1 SEMA3C ENC1 MYCBP2 RGS18 CD74 ANXA1 SYTL2 ERRFI1 PIK3AP1 PRNP FOXQ1 CAV1 TIPE2 CTBP2 SH2D3C DUSP5 NLRC3 CDS1 MECOM ADA TMEM40 KRT14 CDA LAMB1 CD3D BCL11B ATAD5 LRRC8C RGS13 ZNF107 P2RX1 RASSF2 GAB3 NEK6 MXRA7 SOWAHC CXCR4 SLCO1B3 PTPRF STAP1 PTPN22 CAMSAP2 RNASE2 LGALS3BP RHPN2 PLEK TMC4 KRT18 ST6GALNAC2 SMARCA1 RAMP1 TUSC3 CAV2 NHSL3 C1S TCEAL9 HES1 CDCP1 LAMC1 RHOH MITF LDOC1 RUBCNL HLA-DPA1 NINJ1 TNFAIP8 S100A14 TCF4 GPR18 DUSP2 SELL LRP11 EPHA2 MMP7 RHOC ALPK2 FBXO43 LEF1 MND1 KIF15 SPOCK1 MOCOS SRPX2 CALU ASPHD1 FN1 GLCCI1 SULF2 RHOD ITGA2 CEMIP2 TUBB6 KLF5 FLNC SPP1 NUPR1 APBB1IP LAMB3 FAT1 TEAD4 EGR1 SLC67A1 CST6 OPTN DOCK11 CORO1A PITX2 NELL2 ASAP2 CTSZ

Column: 41598_2025_23435_MOESM9_ESM.xlsx-GDSC_TCGA_MITOSISi_EC_Pac-Gene_Symbol; 41598_2025_23435_MOESM9_ESM.xlsx-GDSC_PDX_TCGA_MITOSISi_EC_S1-Gene_Symbol
Genes (904): ARID3A RAB31 NAV2 CAVIN3 TMEM40 OPTN RRAS AVPI1 HTRA1 IL18 HMGB1 CD83 RHBDL2 VASN PIK3AP1 ZNF462 CD247 POPDC3 TIMP2 PTPN7 SMAGP ITPRIPL2 KRT7 NEK6 JUN ARHGAP45 HSPA1B CAV2 NQO1 GULP1 BLNK CRAT MYO1B RHOC STK10 CLIP4 MYO1C INPP1 AEBP1 SPR TNC FLRT3 CALU CYFIP2 MPDZ CCN1 RNASE4 CCR7 MPZL2 SGK1 TCL1A CDA GIMAP2 ATP8B4 C16orf54 FJX1 CXCR4 LBR TM6SF1 GNG11 TMEM131L HHEX TMEM158 TNFAIP8 FST CDH3 SUSD3 ITGA2 MUC20 NTN4 RHEX KDELR2 METRN JCHAIN THSD4 ACSL5 TIPE2 CFL2 CD48 PDLIM1 RASGRP2 MYOF HCLS1 NRROS BAMBI NINJ1 RASEF AKAP12 CACNA2D3 COL4A2 GAS6 ADGRL2 SHROOM3 CSTA CEP15 KRT81 RFTN1 ITGB5 CD55 COL17A1 PRKD1 BAG3 TSPAN13 PTK2 PLCL2 LAIR1 HTATIP2 NREP FGFBP1 RAMP1 MYC LTBP2 FLNB CYTIP WIPF1 ABCC3 NRN1 ST6GALNAC2 GPR65 EAF2 DCBLD2 TSC22D1 PIK3CG MTUS1 HES1 MICALL2 LEF1 POLQ COCH ALDH1A3 RBM38 ALDH3A2 PXDC1 SEMA3C PACSIN3 ICAM2 FYN FAT1 TLCD1 SATB1 BCL9L TPST1 PRKAG2 EZH2 ZNF107 HCFC1R1 CTSL MYO1F SLA DEF6 PTPN12 CENPU ADIRF SYK GTSF1 CD3D FSTL1 CYBA SSBP2 SH2D3C SQSTM1 PTGR1 MVP SLCO1B3 CNTRL ALDH2 TWF1 ATAD5 BAHCC1 E2F2 CYB5R2 CTTN XYLT1 FERMT3 CMTM4 CTDSPL QPCT APBB1IP ASAP2 TSPAN8 RCSD1 ATP9A CORO1A MTCL1 SVIL IFI6 DAB2 F3 S100A16 ACTN1 EVA1A STAP1 ADGRA3 COL1A2 COL18A1 S100P COL8A1 CD109 PHLDA1 PTPRM TFPI AKR1C1 SLPI KRT15 ARHGEF5 CENPV MMP7 TEAD4 CCDC80 VAV1 MT1E SOX9 LDHB EFEMP1 BDNF PPIC EFNA1 MLLT11 MITF ITGA4 P4HA2 FAM114A1 WWC1 COPZ2 IL1A HSPA2 RFXAP ITGAL CORO7 FAM241B LURAP1L PAG1 CTSV BEND5 STAP2 ITGB2 AJUBA SAMSN1 LARP6 ERRFI1 IRAG2 SULF2 LOXL1 GDF15 BMP4 BCAR3 ZNF22 DPCD MND1 MEF2C GLCCI1 AHR CLDN1 GOLM1 MMP1 CXCL1 TMEM170B ITGAV ZFP82 GNPDA1 CALD1 TSPAN15 SH2D4A MYO1E DUSP1 LPXN KHDRBS3 MSANTD3 OSBPL1A SDC2 TMBIM1 MOB3A S100A10 N4BP2 SRGN FERMT2 ASPH CD38 ARHGAP19 NIBAN2 IGFBP7 MYLK CNN3 PPP1R13L CD276 PAM DOCK2 AXL RAB25 CARD8 EMB GBP3 MT2A WIPI1 MAP4K1 LRRC8C CD74 HEBP1 TPM2 CCDC28B LIG1 PLBD1 TUSC3 FHL2 ATF5 FILIP1L ARHGEF10 HLA-DRA UACA CCND3 GNA15 MLPH GPC1 EPB41L4B FKBP10 MS4A3 KLHL6 EGR1 BACE2 LAMP5 CD79B CYP24A1 SLC25A19 SPATS2L SLFN11 CDC14B MYB TRNP1 HLA-DQA1 FES LAYN TBC1D10C SLAIN1 C1S ATP1B1 FAM43A ST8SIA4 DKK1 KRT8 DUSP23 PLPP2 CFAP251 ZNF92 ZNF100 TUBB6 NT5E RHOBTB3 LTBR CRIM1 GCSAM GPX2 ITGB1 DUSP5 CLIC3 GSN LAMC1 CAPN2 FOXQ1 PTPN6 RASSF2 FOXD1 TESC SELL NECTIN2 RNASE6 RAB34 S100A2 RHOD GALNT3 MET NFIB IGFBP2 SLC17A9 HLA-DQB1 FOS JUP CKAP4 RBMS3 NLRC3 PAWR KIFC3 WLS CAMSAP2 EVL MATK KRT17 SPINT2 PLK2 INHBA LYL1 THAP10 GSDME TPM1 SERTAD4 AKNA SEC11C LY6K LAMB2 SRXN1 CD300A EVI2A TPBG LMNB1 LAMB1 PDP1 CEMIP2 COL12A1 MIMS2 LAMC2 RABGAP1L NECTIN3 MBOAT2 FOXC1 CAP2 PLEKHO1 TAGLN TNNT1 IFI27 S100A13 ORC1 NCKAP1L AGR2 GPR87 GYPC FLNC CCL3 NR2F2 LMNA KRT13 DHX32 LGMN RASAL3 MTARC2 IRF8 CBR1 ARHGAP30 BIN2 CTSG PPARG MCM2 FNDC3B CAV1 GLRX ZBTB38 EVI2B BLVRB PDIK1L KCNK1 RNASE2 RNASEH2B PRKCB SQOR TSKU TANC1 LSR FBXO43 TGM2 MEIS1 RGS18 CTBP2 ANXA3 TUBA1A AMIGO2 SFN FN1 ST6GAL1 ESRP1 LITAF SPN PTGES PLEKHA1 HMX2 TLE1 UPP1 TRAF3IP3 PGAP4 SLC44A3 ALK LAMB3 PRSS23 LAT2 CD53 LCP1 PAPSS2 IGFBP6 CST3 AIF1 GIMAP7 ADAM9 TGIF1 CD52 RGS16 S1PR4 EMP2 PRSS57 CRABP2 STARD10 HTRA3 ALOX5AP DOCK10 POU2AF1 SNX9 ANXA2 GRAMD2B CXCL8 S1PR5 ANK3 GPR18 C4orf46 CTSZ MNDA FTH1 AMER2 ACAP1 HCST EPS8 TNFRSF11B EBF1 PLEK RAB32 MS4A1 MOCOS MANBAL ESRP2 PVRIG NPY RAB17 TM4SF1 MECOM MDK CCN2 FLI1 CST6 ZNF671 NNMT CLDN4 GPX7 SNX24 SERINC2 LMO2 PERP P3H4 ASPHD1 MAL2 LY75 TMEM51 RAB13 KRT19 PHLDA2 CYSTM1 TMC4 DSTN HIBADH KRT5 PLAT CDH1 AKR1C2 SUMF1 LIMA1 LDAF1 CDH2 TMEM45A SELENOW TBX3 IGFLR1 PMEPA1 RGS20 ARL4C DDR1 PINK1 CDC42EP3 ITGA6 BLVRA RAG2 PTPN22 GPX8 PALLD CPE GTF2IRD1 ADAMTS1 NFKBIZ EPCAM PTPRC SLC43A3 GNA11 TNFRSF12A YES1 ARHGDIB P2RX1 EMP1 ANXA1 LAPTM5 LRP11 MAP1B CDC42BPB PLOD2 GPNMB ELF1 CTSS BCL11B BLM MGAT4B CD44 LST1 SPP1 PRAC1 NPDC1 WDFY4 TNF DNAJC12 CAMK2N1 NFATC3 CLEC11A NUPR1 CBFA2T3 GIPC1 IGFBP3 COL7A1 TUBB2A FNBP1 GMFG TNFRSF17 MYO6 MICAL1 PDE7A LCK IER3 RHPN2 ID1 GALNT11 TNFSF13B PTPRF DPYSL3 C1R TIFA SERPINB1 CAVIN1 SACK1H INHBB FZD6 FBXO32 FLT3 NHSL3 CDC25A PITX2 EXT1 NUP210 CXCL2 PHLDB2 CAST TAF5 C3 SERPINE1 APLP2 NELL2 TOP2B LTB FZD7 TSPAN1 RAI14 SPRY2 KLF4 WWTR1 GEM TACSTD2 CLDN7 DSP DKK3 SERPINE2 ANXA5 IER5L CTNNA1 RUBCNL PDGFC TJP1 RUNX3 MYCBP2 CHST11 PLEC ACSS1 VEGFC APP TOM1L1 CADM1 CDKN2C IKZF1 RAG1 STC2 GNAI1 TPD52L1 SERPINB6 SNAI2 SH3PXD2B AFAP1 COXFA4L3 SIT1 STEAP1 AHNAK CEBPD WWC2 UGCG VRK1 F2RL1 NMU KIF15 FAM117A DUSP2 TESPA1 RIN2 MYL9 TRIP6 ITGA3 SDC1 CST7 ARHGAP15 SHC1 WASL ME1 DSG2 ENC1 TGFBI ADRB2 NASP CDCP1 SPOCK1 SLC43A1 SPARC PLCG2 SYTL2 CCND1 CA12 CHI3L2 SH3D19 PMP22 ARMH1 TRIM2 GATA6 PLPP3 COL16A1 STAT5A ATP8B1 PROSER2 GNG12 LAMA3 PARVA FRMD6 GAS2L3 PYGL PROCR CDS1 CD69 DNTT NCKAP1 LYPD6B RBPMS GAS1 LY86 EDN1 PTGFRN ADM MGST1 FUCA2 TBC1D2 RGS13 ANXA10 UGT3A2 CELF2 SDC4 MYO1G CD9 AREG RHOH IGF2BP2 TGFB1I1 CRYAB FOSL1 DHRS3 ADA LUM S100A11 PLEK2 PRR15 SNX7 SERPINB5 TSTD1 KRT80 KLF5 BATF3 PON2 TFAP2C GZMB HSPA1A RARRES1 ZNF708 SIX4 SLC16A4 PCBD1 PTPRK PLAU AHNAK2 IFIT1 TUSC1 HSPB8 HVCN1 KRT18 PYCARD GPRC5C EFEMP2 YAP1 IFT43 RAB11FIP5 COL4A1 KRT6A CTSB TMEFF2 SERPINH1 PPP1R26 PRXL2C DUSP4 SIPA1L2 BIN1 MLF1 MARCKS THBS1 SGCE JAKMIP2 TSPAN4 CSK SLC67A1 N4BP2L1 ODC1 LAPTM4B DLC1 TACC2 S100A14 EPHA2 AP1M2 MMP14 TRIM47 FMNL2 RBBP4 RND3 P2RX5 COL5A1 PXK CTSA PLOD1 CLECL1 TFPI2 LCP2 SEMA3A TCF4 EGFR S100A6 TP53I3 RAB38 LCN2 PLAUR MISP KRT14 BATF DCK CLEC2B ELF3 PRNP SCEL DIP2C USP44 E2F8 ALDH5A1 BCL2 ENAH MATN2 ARHGAP29 ANXA4 GFI1 LIMCH1 RRAGD HLA-DPA1 SCG2 BAIAP2L1 TWIST1 LGALS3 ADORA2B MGLL ALPK2 HLA-DRB5 CD59 MXRA7 FOXL2 SOWAHC CD79A C19orf33 LGALS3BP GPRC5A TMEM98 BHLHE40 MX1 LAT PTPRCAP TNFRSF21 CD70 CD151 IQGAP2

Column: 41598_2025_23435_MOESM9_ESM.xlsx-GDSC_TCGA_MITOSISi_EMC_Pac-Gene_Symbol
Genes (892): PTPRF COCH RAG2 CXCL8 SOWAHC STAT5A SERPINE1 CXCL1 STK10 AHR CYB5R2 RAB17 EZH2 THBS1 GPNMB INHBA ITGA4 UGT3A2 HSPB8 POLQ ATP8B4 PDLIM1 EMP2 GALNT11 RNASE4 PCBD1 ACSL5 CDKN2C CD151 CXCL2 GSDME SSBP2 LCK RNASE6 CAMSAP2 LARP6 TLE1 CAST CD44 SUSD3 ARHGDIB TP53I3 LDHB LY86 STC2 MITF MPDZ NPY ANXA3 TAF5 NRN1 CHST11 MTCL1 KIF15 DSP ARHGAP15 TESPA1 ENAH PDP1 CLDN7 STARD10 LAPTM4B ITGA2 ANXA4 ACSS1 MLLT11 N4BP2 SERPINB5 CCR7 GSN ABCC3 CNTRL LCP1 LITAF CORO1A HEBP1 NLRC3 NMU BCL2 LBR SH3D19 IFT43 PTPRK FN1 CAVIN1 PYCARD S1PR5 ACAP1 SLPI TSPAN1 TMEM131L MT1E ITGA6 GALNT3 ANXA10 TM4SF1 PRSS57 HTATIP2 JCHAIN MUC20 SFN ZNF708 HLA-DQB1 TNFRSF21 PALLD S1PR4 ERRFI1 MYO1C FOXQ1 GNG11 DUSP23 MECOM DOCK10 GIMAP7 EMP1 IRF8 IGFLR1 CRAT LST1 MMP14 PIK3CG CD247 WIPI1 GNA11 ARHGEF10 CAV1 ST6GALNAC2 CSTA EPCAM MANBAL NHSL3 FJX1 PHLDA2 NFIB CTBP2 FAM43A GMFG TSKU CCND3 CEBPD MS4A1 TACSTD2 SPINT2 TGFB1I1 MISP PPARG PON2 GLCCI1 MND1 QPCT RRAGD CCND1 LTBR STAP2 SNX24 ITGB2 CD70 LTB AHNAK2 TMEM45A MTUS1 GNPDA1 TWIST1 E2F8 SERTAD4 EFNA1 LAMP5 MYO1B TBC1D10C LGMN AEBP1 FRMD6 KIFC3 BACE2 COXFA4L3 CD52 GLRX INPP1 RAI14 IFIT1 FAM114A1 LIG1 DKK3 EGFR HES1 FBXO32 DNAJC12 CD69 LAMC2 RBM38 TMEM51 BAHCC1 FLNB FMNL2 DDR1 JAKMIP2 ZFP82 LCP2 TOM1L1 IRAG2 LIMCH1 ADAMTS1 PLOD2 SH3PXD2B IL18 PTPN22 LTBP2 RASGRP2 LAMA3 WASL TMBIM1 FAT1 GAS1 AIF1 ARMH1 TGM2 TNFAIP8 RGS20 KLF5 ADM CD48 GPX7 ASAP2 NECTIN2 MYCBP2 APBB1IP SRGN APP SEMA3A SOX9 ZNF671 HMX2 WWC2 RAB31 ASPH SCEL FNDC3B MMP1 CCN2 DUSP5 HSPA1B ADGRL2 CDC42EP3 ADIRF WDFY4 SLAIN1 THSD4 TNFRSF11B PROCR AMER2 FOXC1 FOS LAT2 TNFSF13B CD83 TGIF1 EDN1 PAG1 DEF6 CAP2 KRT17 TFPI2 DHRS3 PLPP3 KRT14 GZMB CD74 TEAD4 CSK WWC1 TPM2 BAG3 C1S C19orf33 CBFA2T3 KRT7 CDC25A ATP1B1 CTSG BEND5 PTPN12 MEIS1 BDNF DUSP4 PLEK MXRA7 LMO2 PRNP TMC4 CEMIP2 PLCG2 HCST MYO6 AKR1C2 ITGAL PLBD1 DNTT RHPN2 FHL2 ESRP1 GAS2L3 TCL1A GTSF1 RHEX CDC14B CD59 CDH2 UACA CALU FLI1 CLDN4 NUP210 GBP3 GDF15 CLIC3 GNA15 DSTN EFEMP2 HVCN1 IGFBP6 ATP9A BATF COL4A2 DLC1 PHLDA1 CD55 ALK DUSP2 RHOC PVRIG HCLS1 LY75 CALD1 SNX9 TWF1 DIP2C CST3 SELENOW IL1A PPP1R13L SLC44A3 STAP1 CXCR4 RAG1 LOXL1 COL17A1 IQGAP2 SACK1H RAMP1 NFKBIZ SERPINB1 RBMS3 TBX3 MICAL1 NASP SPARC KRT5 CAV2 SLC67A1 CHI3L2 RNASEH2B PERP RAB11FIP5 SELL CFAP251 SAMSN1 CD79B MAP1B ALDH1A3 LAIR1 WIPF1 ITGB1 ANXA2 ACTN1 RGS16 KDELR2 LEF1 P4HA2 PDGFC TNF MYO1F SNX7 CD3D PPIC SEMA3C ZNF22 RAB34 CLECL1 C1R SVIL GRAMD2B TOP2B CD109 LY6K EVI2B GNAI1 AKNA HLA-DRB5 MGST1 TNNT1 EAF2 PYGL CYBA PMEPA1 CDCP1 SPATS2L CD9 EGR1 CTSB IGF2BP2 CARD8 KLF4 SHROOM3 MS4A3 TPST1 MYO1E F3 RARRES1 ELF3 EPHA2 SLC17A9 NUPR1 SQOR SLA DPYSL3 SLCO1B3 CTSA VASN NR2F2 EVL SNAI2 COL1A2 LAPTM5 C16orf54 TSPAN13 EMB CMTM4 MNDA FST FGFBP1 BCL9L SPRY2 TSPAN15 MSANTD3 NREP ENC1 TMEM98 GPR18 FZD6 MIMS2 PRKCB GATA6 MOCOS CD276 NPDC1 RASEF SYTL2 TGFBI CBR1 GPRC5C SHC1 HTRA1 SULF2 TUBB6 SRXN1 P2RX5 BHLHE40 RND3 NAV2 CYP24A1 AXL MLF1 CCDC28B CTSZ NNMT IFI27 KRT15 CORO7 CKAP4 COPZ2 GPR65 FES DCBLD2 CDS1 AHNAK GIMAP2 COL4A1 BIN1 CTDSPL LAYN PXDC1 CAVIN3 TUBB2A CYSTM1 VRK1 NRROS EFEMP1 EVI2A TIPE2 AKR1C1 GTF2IRD1 EPS8 CDH1 IGFBP3 BLVRA FNBP1 SH2D3C KRT81 PITX2 TNFRSF12A HMGB1 ZNF462 TRIM47 CAPN2 CYFIP2 KCNK1 RHOH MT2A SYK MDK TRIM2 TSPAN8 HTRA3 AVPI1 FLRT3 SLFN11 SERPINH1 ITGAV HIBADH LMNA COL12A1 LAMB1 PRR15 SERPINB6 PTGFRN KRT8 PLEKHA1 FERMT2 FILIP1L GPC1 DPCD SPP1 ZNF107 YAP1 CNN3 FAM117A CDC42BPB TMEFF2 LPXN FYN OSBPL1A MET PRXL2C TESC PTGR1 CPE BLNK COL7A1 ST6GAL1 ADAM9 CTSS LAMC1 CCDC80 SPN AFAP1 SUMF1 THAP10 HLA-DRA MYB CELF2 S100A10 MATN2 PTPRM SDC1 ADRB2 ARL4C UPP1 NIBAN2 METRN PTPN7 ITGB5 ADGRA3 INHBB NQO1 PLEC CENPV PXK C3 HCFC1R1 NINJ1 RHOD LGALS3BP BIN2 TCF4 ITGA3 YES1 PTPN6 GAS6 POPDC3 SERINC2 ME1 CTSV GOLM1 GIPC1 CRABP2 LDAF1 TIMP2 NEK6 CCL3 ATF5 ARHGAP45 GPRC5A CD53 PRKAG2 RNASE2 PLPP2 MYOF S100P CLEC11A RUBCNL EVA1A RCSD1 RBPMS GNG12 PAPSS2 CD38 DAB2 TMEM40 SATB1 COL8A1 BLVRB GYPC PAWR RHOBTB3 HSPA2 LMNB1 MCM2 USP44 KRT18 NT5E TFAP2C RGS18 BATF3 PRSS23 TUSC3 SERPINE2 S100A13 AKAP12 FUCA2 PTK2 SIX4 PPP1R26 RASSF2 LSR LIMA1 CEP15 BCAR3 CRIM1 PACSIN3 KRT19 COL5A1 HLA-DQA1 TRAF3IP3 RAB32 SGK1 LCN2 TM6SF1 SLC43A3 ASPHD1 JUP SCG2 COL18A1 GULP1 MVP ALDH3A2 TRIP6 IER3 E2F2 RGS13 BAIAP2L1 XYLT1 TLCD1 GCSAM AJUBA SLC25A19 VEGFC FZD7 DUSP1 EBF1 MPZL2 RASAL3 DOCK2 DHX32 CCN1 LUM BAMBI NELL2 GPR87 MLPH MAP4K1 KRT13 POU2AF1 FBXO43 NECTIN3 PRKD1 PTPRC CTSL CLDN1 RFTN1 TSC22D1 PLK2 CST6 SH2D4A ALPK2 DCK S100A11 LRP11 CDA CDH3 PTGES SGCE LAT TSPAN4 TIFA CADM1 DKK1 CACNA2D3 PDE7A ARHGEF5 PDIK1L ID1 PHLDB2 RAB25 MX1 HLA-DPA1 BMP4 LURAP1L PLAT ATP8B1 IGFBP2 ICAM2 PGAP4 ORC1 HHEX TPD52L1 WWTR1 TBC1D2 CLEC2B RAB13 MARCKS CYTIP ARHGAP30 OPTN ALOX5AP GPX2 MTARC2 KRT80 RIN2 MEF2C ELF1 ANXA1 SEC11C CST7 EXT1 CTTN FTH1 PIK3AP1 GPX8 S100A16 KHDRBS3 LRRC8C CD79A CTNNA1 TACC2 TNFRSF17 SDC2 MYO1G GEM RRAS STEAP1 ZBTB38 CAMK2N1 CENPU FLNC NTN4 P3H4 ARID3A AGR2 SIT1 SLC43A1 MMP7 RABGAP1L CD300A EPB41L4B S100A14 BLM SPOCK1 ST8SIA4 WLS S100A2 CLIP4 FSTL1 RAB38 UGCG S100A6 LAMB2 ADORA2B BCL11B ALDH2 MOB3A SPR RFXAP VAV1 PLAU MGAT4B IFI6 IKZF1 NCKAP1 MICALL2 TPM1 ADA PROSER2 MYL9 PINK1 ZNF92 TAGLN LAMB3 ANXA5 RBBP4 LYL1 TNC PLCL2 SQSTM1 FKBP10 PAM PLOD1 AP1M2 PLEK2 AREG ESRP2 ODC1 C4orf46 PLEKHO1 RHBDL2 ANK3 CA12 DSG2 FERMT3 JUN TANC1 LYPD6B FOXL2 CFL2 PLAUR NCKAP1L LGALS3 N4BP2L1 ARHGAP19 NFATC3 SIPA1L2 HSPA1A ARHGAP29 FLT3 AMIGO2 P2RX1 ZNF100 TJP1 RUNX3 MBOAT2 TPBG SDC4 KLHL6 FOSL1 CRYAB APLP2 GFI1 TFPI COL16A1 FAM241B PMP22 MYC TMEM170B ATAD5 KRT6A ITPRIPL2 PARVA MGLL F2RL1 ALDH5A1 SLC16A4 MYLK MATK

Column: 41598_2025_23435_MOESM9_ESM.xlsx-GDSC_TCGA_MITOSISi_EM_Doc-Gene_Symbol
Genes (969): COL7A1 RHPN2 ALDH2 PDLIM1 F2RL1 PTGES GPR87 TLE1 SNX24 LAMB3 NCF4 PLEKHO1 HLA-DQB1 CCN2 TNC CD55 DHX32 ARHGAP30 RAB17 CSTA RUBCNL SRXN1 BAIAP2L1 TSPAN6 GMFG RBPMS TWIST1 RNASE6 CAV2 RGS20 CCR7 CD3D EFNA1 MYO1E PLBD1 ADIRF SLAIN1 PKP3 SERPINE2 LGALS3BP POPDC3 CD52 KRT8 SNX7 DOCK11 RRAS TUBB3 SGCE LMNB1 PHLDA1 CEP15 ACSS1 MAP4K1 S100A6 FAM114A1 FHL2 ITGB5 MCM2 FERMT3 CFL2 PAM ADA IGF2BP2 PMP22 PLCG2 NTN4 VEGFC COL17A1 APLP2 MS4A3 PYGL ST8SIA4 RAG1 RFTN1 TM6SF1 MDK IFITM3 TESPA1 TSPO DUSP2 PPARG ZNF708 CTBP2 RNASE2 SMARCA1 SPATS2L CYTIP CLIC3 CEMIP2 SH3BGRL TIMP1 CD48 CXCL2 GPC1 WWTR1 LAPTM5 CBR1 TPD52L1 GPNMB CKAP4 PTPRM DPYSL3 BACE2 STK10 LYL1 PXDC1 FLI1 GTF2IRD1 MANBAL HLA-DPA1 SEMA3C HLA-DRA CXCL1 YAP1 ADM CCDC80 TRIM2 PALLD COL16A1 LMNA KRT5 SH3D19 MMP14 PPP1R26 MYO1F PDGFA IFI27 TAGLN GNA15 RNASEH2B MUC20 PLK2 SLA AREG SQSTM1 S100A16 SLFN11 TSC22D1 PIK3AP1 APBB1IP RAB11FIP5 KRT6A HTATIP2 KIF15 SOX9 SNAI2 FOXC1 MAP1B STEAP1 GAB3 SH3PXD2B SGK1 MYL9 PPIC FLT3 PRSS23 SPN EVI2B SCG2 CYFIP2 NFATC3 TNFRSF11B MYO1C FGFBP1 LPXN ARHGAP29 RAC2 S1PR5 ITM2A SLC67A1 PRKD1 NPY LAMP5 CAST RIN2 RARRES1 FZD7 RASSF2 TMC4 CAVIN3 VPREB1 AGRN BCL9L MARCKS JUN THAP10 S100P EFEMP1 PXK CD300A TMBIM1 CORO7 MPDZ PIK3CG TNF CD69 SDC4 DDR1 RAB33A CRYAB HMGB1 SOWAHC RASAL3 CBFA2T3 FLNC CD9 ZNF107 MPZL2 PLXNB2 TIMP2 NQO1 GCSAM TCEAL1 PINK1 ABCC3 ADRB2 CNN3 GNG11 SERPINB1 ZFP82 E2F8 CADM1 S100A13 NELL2 OPTN WDFY4 IKZF1 IGFBP3 CTSB ARHGAP4 CRABP2 SELENOW PRRG1 AHNAK2 SAT1 ESRP2 PROSER2 CYP24A1 ITGAL IQGAP2 LUM LST1 MGLL LDOC1 LRRC8C BEND5 MTARC2 TOP2B LAIR1 RHOH ANXA10 ATP1B1 DCK LGMN GDF15 PIR TJP1 DEF6 LSR BDNF AJUBA EBF1 ACSL5 CMTM4 NNMT UACA AGR2 PLEKHA1 SPP1 GIPC1 MSANTD3 BEX3 PCBD1 COL8A1 RHEX PGAP4 AEBP1 EGR1 DKK1 CLECL1 EFEMP2 ARHGAP45 BLM PRNP BAG3 CDH2 TIMP3 GPR18 CYSTM1 TUBB2A PACSIN3 ODC1 ITGA4 CELF2 RUNX3 AVPI1 TCEAL9 MB MYLK RGS13 SPOCK1 ZNF462 MNDA ALOX5AP ST6GALNAC2 CA12 GZMB COPZ2 LY86 LCP2 PDE7A BAHCC1 LIG1 CST3 DPCD CALU MLF1 NASP P2RX5 ADORA2B TOM1L1 CDCP1 TSPAN1 DOCK8 CCN1 ALK DIP2C PITX2 NHSL3 SIPA1L2 VAV1 NUPR1 GAS1 TSPAN4 BIN2 SERTAD4 DCBLD2 PTPRF METRNL KLHL6 SRPX CDC14B GEM CALD1 RHOBTB3 ASPHD1 CLDN4 MXRA7 ATF5 RBM38 AMER2 MICAL1 RHOC CAV1 TBX3 ELF1 RABGAP1L TRAF3IP3 GYPC BLVRA CST7 RAI14 NAV2 SLCO1B3 CTSL CCND1 FBXO43 ARID3A GNPDA1 MATN2 ZNF100 CAVIN1 LAMA3 TMEM40 SEPTIN6 IGLL1 NRROS NEK6 RAMP1 MBOAT2 THBS1 JAKMIP2 VRK1 ITGB2 SRGN NECTIN3 FYN GFI1 HTRA3 TSPAN8 SDC1 AP1M2 LBR GPRC5A GULP1 GSDME BHLHE40 SELL TIPE2 PLAUR TCF4 SUSD3 RNF128 SPINT2 ITGA2 CDS1 PTK2 CRAT TCEAL3 TFPI2 BAMBI TGFB1I1 MT2A NINJ2 GALNT11 EPCAM APOBEC3B HCLS1 RTL8A ADGRA3 TRIP6 FAM117A CENPU MYO1B RHBDL2 PAWR MS4A1 EGFR CTSA KHDRBS3 MX1 HEBP1 HTRA1 NPDC1 CLDN7 COL12A1 TMEM45A PPP1R13L C19orf33 MITF CLEC11A TIFA SPRY2 CYBA PON2 TFAP2C CDH3 MISP CSF2RB C1S INHBB UGCG IFT43 MYOF LCN2 PLPP3 PHLDB2 BCL2 TUBB6 TMSB15A DHRS3 TPM1 CYB5R2 S100A11 ATP8B1 P2RX1 PTPRK TMEM170B MATK RAB32 MT1E LGALS3 IL2RG DSP ZBTB38 EVL LYPD6B PLAU N4BP2L1 IER3 ZNF711 CAMK2N1 POLQ GOLM1 IGFBP6 LAT CACNA2D3 ZNF22 ENAH CD53 APOBEC3G RBBP4 SLC43A3 DOCK2 CD83 PLCL2 CD151 SACK1H CTNNA1 SVIL SYTL2 ICAM2 FST CAP2 ERRFI1 FERMT2 TUSC3 SLC44A3 SLC17A9 LDAF1 MPP1 S100A10 AFAP1 NFIB SULF2 RBFOX2 SLPI MND1 CD38 MOCOS ANXA4 CDKN2C HMX2 UPP1 TNFSF13B TBC1D10C COL18A1 KRT7 PHLDA2 CHI3L2 STC2 F3 DUSP5 KRT17 AHNAK S100A14 KRT18 SRPX2 RRAGD RAB39B BMP4 FBXO32 PLPP2 KDELR3 ZNF671 LAT2 GPR65 NRN1 AKAP12 TGFBI VASN KDELR2 SPR PDGFC EMB CXCR4 LIMA1 HLA-DQA1 ELF3 RAB25 CTSG TEAD4 GNA11 FNBP1 MTCL1 CSAG1 AMIGO2 TGM2 GAS6 ARMH1 CAMSAP2 CSK HLA-DRB5 HES1 NUP210 GSN FTH1 N4BP2 TCEAL4 CDC25A CD44 SERPINE1 PTGR1 NFKBIZ LEF1 TANC1 KLF4 PDP1 TNNT1 RNASE4 BCAR3 KRT14 LMO2 NCKAP1 LAYN CLEC2B PMEPA1 ANXA5 COL4A1 ANXA3 TSPAN13 CD79A MVP DLC1 GIMAP2 CDH1 SERPINH1 FILIP1L SFN CYFIP1 AIF1 PLAT ITGB1 ACTN1 KRT81 ZNF92 PAPSS2 MLLT11 HHEX TFPI GNAI1 PRR15 RCSD1 P3H4 ITPRIPL2 EAF2 TM4SF1 COL5A1 COL1A2 FZD6 STARD10 ARL4C FNDC3B ASPH NINJ1 PRKCB LIMCH1 ANXA2 PDIK1L DKK3 TACC2 FUCA2 DNAJC12 HSPA1B CRIM1 TSPAN15 SLC43A1 LCK DUSP1 S1PR4 BIN1 KRT13 TPM2 FN1 STAP1 LY6K CTTN ATP8B4 ARHGEF5 CCDC28B STAT5A NMU TLCD1 TBC1D2 MGAT4B HVCN1 CTSZ LOXL1 DYNLT3 S100A2 CHST11 METRN MECOM PRXL2C CD276 SAMSN1 IL1A ANK3 GRK3 TRIM47 PNPLA3 SIX4 WLS PROCR NCKAP1L IL13RA1 APP CLDN1 TNFRSF21 PLEC TNFRSF17 HSPA2 CD109 CEBPD MTUS1 SASH3 MET SIT1 LTB WIPF1 RPS4Y1 BATF SCEL LARP6 FAM20C CCL3 FOS FSTL1 KRT19 LTBR PRSS57 POU2AF1 PTPN12 ID1 MLPH SHROOM3 GLRX SYK HSPA1A COL4A5 MFNG HSPB8 ALPK2 SERINC2 CD79B ARHGEF6 RBMS3 NR2F2 BLVRB SERPINB6 RGS16 HMGN5 TESC SUMF1 COL4A2 DUSP23 BTK EPS8 OSBPL1A EDN1 PTGFRN MYO1G FOXL2 CD70 FAM43A SPARC CLIP4 CTDSPL CPE SEMA3A GALNT3 RND3 RFXAP ARHGAP19 FLRT3 RASEF BLNK FOSL1 MICALL2 FAM241B PTPN22 INHBA IFIT1 WWC1 TMEM51 COCH LAMC1 CTSV RAB13 AKR1C1 TMEM98 CFAP251 TP53I3 P4HA2 SLC16A4 QPCT TAF5 NREP SEC11C LGALS1 SLC38A5 DNTT EXT1 EPHA2 TGIF1 DAB2 KCNK1 SNX9 ORC1 HCFC1R1 MOB3A IL18 CORO1A THSD4 MYC WASL CTSS DSG2 NLRC3 ACAP1 FAT1 C1R C16orf54 SSBP2 JCHAIN CD59 RHOD MYB ST6GAL1 LAMB2 GPX7 E2F2 KRT15 ADGRL2 RASGRP2 ESRP1 MID1 HES4 TPBG C3 PARVA TACSTD2 FES MMP1 AXL BATF3 SDC2 ALDH1A3 HCST SHC1 PLS3 PLEK2 CENPV LAMC2 INTS6L ALDH5A1 YES1 LCP1 CST6 LY75 FOXQ1 ATP9A EMP2 MIMS2 DSTN MEF2C GATA6 KRT80 NECTIN2 BEX1 IGFBP2 BCL11B TSKU EPB41L4B GAS2L3 FRMD6 AKR1C2 PERP PLOD1 CDC42EP3 XYLT1 IFI6 PVRIG EZH2 SH2D4A CARD8 SATB1 TNFRSF12A ASAP2 MGST1 GIMAP7 PLOD2 TMEM131L COXFA4L3 TPST1 PAG1 MEIS1 RAG2 MYO6 PTPN6 CD74 FMNL2 CXCL8 HIBADH GLCCI1 IRF8 CNTRL PTPRC GNG12 MYCBP2 CD247 SELENOM TMEFF2 STAP2 LTBP2 ME1 ADAMTS1 KLF5 PLEK ITGA6 RTL8C LAMB1 USP44 TASL PYCARD MMP7 INPP1 EMP1 NT5E ARHGEF10 ALDH3A2 ITGAV LURAP1L CDA PRKAG2 RGS18 TWF1 FJX1 SQOR UGT3A2 PTPN7 AHR SH2D3C LAPTM4B FKBP10 CCND3 RAB31 SH2D1A IGFLR1 ARHGAP15 LITAF EVA1A GRAMD2B DUSP4 WWC2 RAB38 CYSLTR1 GBP3 CAPN2 GPRC5C IL2RB TCL1A ITGA3 ADAM9 EVI2A SERPINB5 GPX8 GPX2 ATAD5 C4orf46 AKNA WIPI1 ARHGDIB CDC42BPB CELSR1 NIBAN2 RAB34 TNFAIP8 LDHB DOCK10 JUP ANXA1 ENC1 LRP11 KIFC3 FLNB SLC25A19 IRAG2 GTSF1
